Paper: PMC3681581
Gene lists read by software from the paper's tables and supplementary files (Rummagene). Names were converted to human gene symbols, whatever the organism studied; row order is not kept.

Column: 1471-2164-14-378.pdf-7-ISG15
Genes (26): IFITM1, TNFSF10, EIF2AK2, PLSCR1, IFI44L, PTEN, IFI35, RNF213, RIGI, MX1, MX2, RSAD2, NLRC5, TNFAIP3, STAT2, COL17A1, IFITM2, PPARGC1B, ISG20, ELK4, ZC3HAV1, BTG1, SAMHD1, TFPT, IRF7, DSP

Column: 1471-2164-14-378.pdf-8-AADACL1
Genes (28): MCL1, CLDN1, MMP14, CTNNBIP1, CCDC93, GSK3B, ELK3, LAMA3, CEACAM1, PLEK2, LMO7, SERPINE2, TGM1, CD47, PTPRM, IFI16, PLAU, MICAL2, ERAP1, PCGF5, N4BP1, SCARB2, EGFR, RLIM, TAP2, RNF141, CNOT1, DHRS9

Column: 1471-2164-14-378.pdf-9--
Genes (23): CR2, FNDC3A, CASP10, ZNF23, TNRC6B, RND1, ZNF318, HNF1B, CSF1, CSF3R, ADAMTS2, PLEKHA8, SELENBP1, NCEH1, CRISPLD2, NRG1, NCAM2, CD47, LYZL2, PLEKHF2, ZC3HAV1, RNF187, GTF3C3

Column: 1471-2164-14-378.pdf-10-MPZL2
Genes (31): TGFB2, XPR1, SERPINA1, ADAM30, TNFSF10, IL6R, TLR3, HOXC9, LYPD6, SKAP1, CD93, LMO7, ZNF398, ZNF160, ZNF397, TNFRSF19, COL3A1, IL1B, PCDH20, IFT57, STAB2, ITGB5, NXF3, PLCG2, SCARB1, PIERCE1, RAPH1, CFP, SNCA, ITGBL1, BPI
